Gene lists read by software from the paper's tables and supplementary files (Rummagene). Names were converted to human gene symbols, whatever the organism studied; row order is not kept.

Genes (5): F10, F11, F12, F8, F9
Column: Table_1.XLSX-Table_S11-Unnamed_5
Caption: grown at four separate locations; the details of the growing conditions are summarized in **Supplementary Table 1**  Click here for additional data file

Paper: PMC8443513
